Paper: PMC13740325 (part 2 of 4)
Source: Rummagene, which extracts columns of genes from supplementary tables. Genes are given as human symbols even where the study used another organism, and not in the table's order.

Column: 41467_2026_78415_MOESM5_ESM.xlsx-Fig_5D-Unnamed_0
Genes (1687): GRK2, ATP6V0A1, PLA2G4E, PRKDC, SEPTIN2, SERPINB2, TXNRD1, GSR, BRCC3, ARF1, ERH, FSCN1, YKT6, CLIC3, PFKP, VPS26A, KIFC3, SEMG2, SULT2B1, CYP4F22, PLB1, TMEM106B, TNNT3, ALDH9A1, APPL2, HBB, RAB25, GNG12, GPX3, LNPEP, CTSC, ESYT3, LDHC, SERPING1, EEF1E1, RTRAF, EXOC1, HRAS, KIR2DS3, DLST, CHP1, WDR45B, SNRPB, SMR3B, ATP6V1F, MYO1C, MANF, KIF15, HIGD1A, DERA, CCDC6, HMGA1, GET3, STARD10, GSDMC, PFAS, PYGL, H2BC9, NIPSNAP3A, SCGB2A1, AHNAK, SEC31A, SERPINB6, EIF4A3, TCP1, SEPTIN5, ALOXE3, RPS26, PABPC1, CST4, CPNE8, DDX10, CST5, GAN, ASL, RPL19, RAB5B, RAB1A, ABI1, SFPQ, NPC2, STAT3, PSMC5, FABP7, HM13, EIF3E, PPP2CB, NCSTN, ETF1, ADGRG6, ARHGDIB, NRAS, RPS9, RPS7, SEMG1, CCS, CYB5R3, DSC2, UBB, HPCA, ZSWIM9, PTGES, HSPA1B, LCP1, RPIA, CAPZA1, EIF3C, UPK3BL2, MAN2B1, ATIC, TPM1, SEC22B, COPB2, UEVLD, ARPC2, NPEPL1, MIF, NIBAN2, NCCRP1, GALC, RAB18, TNNC2, CEACAM19, BPIFB1, TMEM33, GFUS, DHX15, AKR1C2, RALA, CRIP2, TCHH, SSRP1, DBI, AP3B1, FMOD, RPS6, ALS2, PRKRA, BRK1, CRABP2, ADAM10, ACP7, PRPF8, ANXA11, IFI30, A1BG, PSCA, PSMD8, TRIM25, MYL6, CYFIP1, SH3BGRL, PSMD11, VPS35, TRMT13, COL12A1, HLA-DRA, NES, S100A7A, CDSN, TRAPPC3, TPP2, MVP, BPIFB2, BTN1A1, NONO, CYCS, CALM3, DYNC1LI1, LSM2, SNX3, RABGGTA, MSL1, HSPE1, MPI, RPS28, SNX12, DSC1, RPL26L1, PSMB2, KNL1, PDHA2, HNRNPA3, HNRNPA1, HAO2, MOK, JCHAIN, AGA, XDH, VARS1, RPL26, MAPRE1, AP1B1, ATP6V1E1, CTSB, PCMTD1, AP1G1, RBM14, IRAG2, H4C1, ARHGAP1, MAPK3, CHI3L1, S100A14, CSNK2B, H2AC14, RPL4, KNG1, COMP, DYNC1H1, EIF4G1, TSN, EML2, PODNL1, MDH1, PLAA, EPPK1, HSP90AB1, HSPA4, RPL3, ALOX15B, LDHB, TUBA3D, SERPINB8, RNF13, NAXE, ALDH16A1, AKR1B10, HP, SOD2, TMED7, TLN1, PRCP, DDX3X, QPCT, ACAP1, PSMC3, TCN1, MYO6, GM2A, AMY1B, ARL1, AGO2, PSMA4, BRD10, WBP2, PROS1, XRCC5, VDAC1, SUN2, LANCL1, CLIC1, TXNDC17, LACRT, PTGS1, TUBB, IL18, TUBB6, ARSA, PRDX6, PSAT1, PDCD6IP, MGP, BLVRB, CHMP1B, UFC1, HNRNPM, CAPRIN1, APRT, ANXA6, SSBP1, NOTCH3, VAT1, MYH8, TUBA3C, CNOT11, IL37, VWA5A, NUDC, NOL12, PRKCD, AHSA1, UBE2L3, H2BC12L, DENND1A, SUOX, MAL2, DNM2, GSTM3, GNA13, SYNGR1, GPD1L, HNRNPA2B1, PACSIN2, H6PD, ITIH2, RPL13, JMJD7, MAN2C1, F11R, MYCBP2, SERPINB4, UBC, GPI, KIF13B, TIMP1, SNRPD3, ADH7, ARL8B, LORICRIN, GNPDA2, RASAL1, ZMYM3, MARCKS, AZGP1, EEF1A2, KPRP, PRTN3, S100A13, RPS12, LAMP1, P4HB, AGT, LAMP2, UCHL3, SCPEP1, ERLIN2, DDB1, PSD2, BIN1, EPX, CFB, SYNRG, CBR1, TOM1L2, FLNB, BICD2, MUC2, NME1, ITPRID2, SPPL2A, PSME4, TTLL12, CA3, FBP1, TMCO1, DSC3, EIF3D, EPS8L1, AGL, PLBD2, ANPEP, LIPN, ARCN1, B4GALT1, IMPDH1, CHI3L2, DLD, TMED3, SERPINB13, IQGAP1, BPNT1, CALM2, UBE2N, SMPD1, VDAC2, HSPA2, ANXA4, GPT, ACTN2, ORM2, SPATA16, VDAC3, TF, ACADVL, ATP2A2, ADPRS, RPS21, GBA2, EIF4H, TYMP, TACSTD2, SCEL, S100A2, GART, MFGE8, S100A12, GSN, TWF1, H3C1, CFL2, HAO1, H2BC11, LMNB1, PKP3, EMC1, H3C15, TPPP3, PRDX4, DPYSL3, RABIF, ACAT2, PRH1, TIA1, TUBA4A, URGCP, PITHD1, MT-CO2, KRT79, MYL12B, HSPB1, MYO1E, CAPNS2, DPP7, SH3GL1, H1-5, CALR, HYI, PDCD6, RPL27A, DECR1, METAP2, BDH2, EIF3L, USP15, LARS1, SERPINA3, CARS1, PKD2L1, NUP210, RPL5, MUC7, EIF2AK2, CPVL, YWHAG, XBP1, AIMP1, FLNA, CNDP2, ILF3, CORO1A, HNRNPH1, CUL3, ARPC3, IMPA1, CTNNB1, VPS41, EMC10, GDE1, VBP1, DHRS1, CPNE3, COPS5, KRT78, SPEG, SNRPD2, ELAVL1, PYGM, PLIN3, PRDX3, DSG1, SLC27A4, DSP, GCN1, HAGH, PSMA6, TUBB2A, PHB2, SERPINA12, FAH, HSPA6, RPL35A, ZNF185, RAB21, PSMD7, WARS1, RAP1B, ASS1, HSD17B8, GSPT1, PRKCSH, STS, GSTP1, FUBP3, VTN, HSD17B4, PLG, PRSS8, RPLP1, CMPK1, GDF6, H2AC12, MAP4, S100A16, BTF3L4, SEPHS1, PSMD12, NAGA, COMMD10, ACP1, PSAP, HMGN1, ACTA1, GCHFR, TPP1, GLRX, CDC42, MYG1, UROD, CALML3, C4B, CRCT1, KIR2DS1, PSMA7, SEPTIN7, LRG1, DNPH1, AP2B1, FGB, PYGB, VTA1, SCGB2A2, NQO2, DNASE2, RDH12, NAGLU, UGP2, LGALS3, TAGLN2, EEF1D, KRT6B, PCBP2, FUCA1, ITPA, AP2A1, TRIM28, DYNLT1, C3, TMEM167A, LDB3, CTSZ, RPL31, KIF5B, KLK6, NCKAP1, PRB4, RTN4, IDS, USP14, PTBP3, HSPA9, GATC, EZR, FRRS1, GDA, TOLLIP, S100A7, NIF3L1, IPO7, PHB1, NDUFB9, H3-3A, IMPA2, SRM, LSM6, HNRNPL, SELENBP1, NLRP10, TMEM109, PCBD1, DYNLRB1, NPTN, PMVK, H2AC21, HSPA8, ALDH3A1, ACOX1, SYPL1, AK1, RHOG, STIP1, CRYBG1, PYCARD, PRELID3B, COL1A1, PAXX, IDH2, HLA-DRB1, DDAH1, PPCS, ANXA1, SPRR4, BLVRA, TUBA1B, SERBP1, GSS, ACTN1, EIF3A, SSB, SDHA, HNRNPU, NIT1, MAT2A, AMY1C, RPS6KA3, PGLYRP3, H2BC18, PSMA3, PSME2, CPE, TMEM43, NARS1, PSME3, PNP, AP1M2, IGLL5, IL36B, KLHL18, ANXA3, CAPN2, PADI1, PRB3, EIF2S1, RALB, GTF2A2, HDHD2, FAM25A, SF3B3, PSMB5, PRDX2, RPTN, BCAP31, CEACAM6, MACF1, MYH11, PTK6, DNAJB1, PLK3, NAXD, HECTD1, RARS1, MAP1LC3A, SNX2, UNC45A, SLURP2, CCT2, PRPS1, KRAS, PSMB8, DARS1, ECH1, KLK10, EEF2, ATP6V1D, RPL24, ALAD, ATP1A3, RNPEP, PIGR, FAM25C, LTF, AHCY, HSP90B1, NEU2, KLK11, AGR2, RNASE3, CHMP1A, VSIG8, GDPD3, ERMP1, CRIP1, APOA2, NUTF2, ENDOU, SARS1, RPS2, PSMD2, TXNL1, NT5C2, EPHX2, PRSS3, ACTR2, PSMC1, DNAI4, DDX6, RPS15, PSMD3, NAMPT, YWHAQ, PDE4DIP, HTN1, GLOD4, NOMO3, RAE1, PSMD13, SPCS3, ANXA8, OPLAH, PSMD5, EIF3H, UBE2D3, MRAP2, EEF1A1, C5, FH, CLU, HLA-A, GMPR2, PCBP1, ATRN, NEU1, SERPINB3, EVPL, WDR1, PGAM1, DHRS11, APPL1, ACSL1, PCBD2, TMED10, PPP1CA, SYNGR2, TMED4, ARF3, GPLD1, TIFA, CAP1, GNB1, GNB2, CTBP1, ELANE, PGM2, ATP6V1B2, PGM3, CFL1, NME2, APOE, HPRT1, SERPINB12, LAP3, NUCLEOLIN, S100A9, RPL6, S100A10, C1orf116, S100A6, LAD1, CPM, CSNK1A1, PPT1, TMED9, KRT1, SNAP29, RNF170, DDX1, PGRMC2, EIF6, LMAN2, RHOA, LSM3, RPL13A, G6PD, DCXR, COMMD5, RPS3, APOH, PPL, SLC25A5, LSM8, ANXA5, HEBP2, RPN2, RPLP2, AGBL2, EWSR1, ZG16B, TMEM40, DDOST, BPIFA2, CD14, DDX17, CEACAM7, WDR88, GLRX3, DPP3, TGM1, ERAP1, GOLM1, TM9SF4, YWHAH, HNRNPUL2, SRCIN1, MUC3B, FAT1, MCM9, PPP6R2, GDI1, MYO18A, BPIFA1, RPL15, APOA4, H2AJ, PDE6A, PAICS, CTSD, RBKS, CP, DIABLO, AP2M1, POF1B, MELTF, PSME1, LMO7, SPTAN1, C1QC, MYH9, ATP6V1A, GOT1, EXOSC6, SUMO3, PRMT5, LMNA, MAPK13, GARS1, PSMA5, GPHN, S100A4, QARS1, ARF5, TGM5, PGK2, STOM, HSPA1A, TPD52L2, NUCB1, ITPR3, ACP5, ADK, GRHPR, RAB14, EBP, MUC15, AFM, PLEKHH1, RPL7, SIAE, POR, TPI1, NT5C3A, ARPC4, MYH14, GLB1, SDR16C5, MVD, EIF3F, EMC7, THOP1, GTF2IRD2B, CSDE1, SPTBN1, SERPINB9, ERP29, SLC1A7, XPNPEP1, CRYAB, VPS18, TECR, IDUA, SNRPF, GLA, GTF2A1, GGCT, RPL27, HBA1, SERPINA7, LDHA, SSR4, MAB21L4, ARG1, USP5, PLS3, MTHFD1, ECHS1, CAMK2D, LPIN3, KRT13, TREX2, RPL23A, SRSF1, LYPLA1, DMBT1, APOB, PGRMC1, TACC2, TJP2, CTSG, MYL1, RUVBL1, HMGN2, EEA1, ACYP2, STARD5, PLA2G4D, MTAP, CTTN, PLA2G4B, TPM4, ENO1, TARDBP, ALDOA, CORO1B, DYNLL2, PPP6C, TRIM26, MAN2B2, ABHD17B, SNAP91, DPP4, RPL34, PRRC1, PSMC4, YARS1, HDDC2, IGFBP7, NUDT16, PICALM, CRYZ, RPS5, HMGCS1, MAP1LC3B, NUDT5, MMP7, SPRR3, METTL17, TM9SF3, HADHB, FCGBP, MAP1LC3B2, ERP44, NAPA, SGSH, LRRC59, TJP1, H2BC12, ATP2A1, PREP, YOD1, PSMA2, PDLIM2, RPS27A, KHSRP, PSMD6, RAB2A, EIF4A1, LYPD3, GLTP, GLO1, ST13, SUMO4, GAA, CANX, CDA, EHD3, REEP5, THBS1, MUC5AC, CSE1L, CPQ, TMED2, ATP1B1, H2AZ2, CYSRT1, PSMB7, RNASE7, RPL30, ME1, AK2, NUDT21, HDLBP, TMEM256, CEACAM5, HPX, FASN, CD59, USP11, LMTK3, SERPINB7, DCTN2, M6PR, APEH, HSPB8, ARPC5, CPA4, SUPT20H, CKB, CPNE1, SLC44A1, FUS, DDTL, H2BC14, CREG1, CDC5L, EIF4G2, C8G, ERBB2, PPIA, MPO, UFM1, RPL18, ATP5F1A, GNAI1, ASAH1, KLK9, LCN15, KLK14, EEF1B2, RPS24, RBBP4, HSP90AA1, SET, IL36RN, MUCL1, HPSE, C9, AMY1A, YWHAE, DDX5, TOR1AIP1, SEC24C, IDE, ESYT1, NDUFB10, SERPINC1, RPS10, YBX3, BRI3BP, SLCO1B3, MYH10, GPNMB, SDCBP2, PI4K2A, GCA, C4A, A2M, PRDX5, PLP2, LXN, CYC1, MSLN, PCYOX1, CALU, ARPC5L, C1QBP, S100P, KPNB1, RO60, HPCAL1, PRR4, PODXL, IVL, UGGT1, CALM1, PPP2CA, WASF2, QSOX1, PLEC, SOD1, PFKL, LCN2, IST1, SNAPIN, NAPRT, IAH1, MACROH2A1, LGALSL, TSG101, EHD4, C1S, RPS17, RPL29, PSMD1, HNRNPC, HNRNPK, DPYSL2, RALY, DHCR7, RPS14, AKR1A1, SRSF7, SLCO1B1, HEXA, CTBS, CCT6A, USP7, RTCB, DIP2A, GANAB, GNS, PRB1, RACK1, CCAR2, CTSH, CST3, KCTD5, DHX9, TPM2, BAG3, YWHAB, NACA, XRCC6, PPP2R1A, RPSA, MVK, PPP2R2A, TP53I3, ARPC1A, UCHL5, SNRPE, ARHGDIA, UBA1, EEF1G, DTD1, DIP2B, ZNF454, NBEAL2, FAM25G, EIF5A, SEC11A, AADAC, SH3BGRL3, COX7A2, PLCB3, RAB35, HSPA4L, MEMO1, TGM3, CAST, WDR77, PPIB, SLCO1B3-SLCO1B7, LSM4, LUM, GPX1, RAC1, NDRG1, RPS13, SMPD3, CCT3, MYO1D, ARPC1B, HIP1R, CENPI, APC2, RPS11, VCP, SCARB2, KRT9, RBM3, ARHGAP29, AQP5, WDR91, TOM1, SCRN3, H3-4, FGA, SERPINB5, DUSP14, GNPNAT1, CCT5, S100A8, LCN1, PLSCR3, MAPK1, PYCR3, CAND1, TIAL1, CASP14, EMD, CKAP4, CLTC, ALOX12B, FGG, QDPR, IDH1, TMEM205, ATP6V1C2, ALDH2, CSTA, PDIA4, ANXA2, CAPG, ITIH4, TPT1, ATP6V1H, HARS1, MLF2, YWHAZ, MYH3, H2BC13, LRRC15, SIGMAR1, H3-7, DCD, PSMA1, CCT8, NUP160, SRSF6, PGLS, EEPD1, FBXO27, PFN1, PDIA3, PGM1, OFD1, RAB5C, KCTD4, ANXA7, LDHAL6B, SEC23A, LTA4H, DSTN, RPL14, CYB5A, ACP3, SEPTIN8, UPF1, IL1A, UQCRC1, CUL2, RPS15A, ENO2, TALDO1, PARK7, DDT, DSG3, HAL, BBOX1, SNU13, EHD1, EPRS1, GMFB, WDR5, SF3A1, PITPNB, CROCC, ENO3, SLC25A3, DDAH2, PKP1, RPLP0, RAP1A, RPL10A, OTUB1, SUB1, CD109, H2AC7, GBA1, RNASET2, CSK, H2BC4, COPB1, CAMP, CTSA, HNRNPD, RPS16, MMP9, COPG1, DNAJA1, RPS8, PLBD1, ESD, FBL, PKM, USO1, CEP41, SOD3, CST2, PRSS2, SERPINA5, MOGS, CNP, IL36G, RPL10, ACLY, CS, PSMD14, DCTN1, COL6A1, GPRC5A, RPL17, TTR, SCGB1D1, TRIM16, ACTR3, DIAPH1, XPO1, GDI2, PSPH, LGALS3BP, LPO, RPL11, NSF, ALDOC, ATP5F1B, RBP4, COMT, CST6, NIT2, BTF3, SHPK, H2BC17, INPP4A, TRIM29, GSDMA, SRI, COL1A2, ZDHHC18, PSMB3, HK1, PM20D1, BLMH, LMNB2, CRISP3, ITIH1, CCT7, RNH1, H2BC21, LGALS7, ALDH1A1, PPP1CB, TXN, MYDGF, PSAPL1, AZU1, BSG, COPA, PSMB4, CTSV, CD36, NAGK, SNRPG, ARF4, SERPINB1, TUFT1, ACOT7, TRAP1, FAHD1, FABP5, CSNK2A2, FAU, ERLIN1, UGDH, NDRG2, TARS1, RPL38, PABPN1, NOMO2, ACO2, SLC39A7, H2BC3, PA2G4, ANXA9, SERPINB11, KRT18, TIMP2, HMOX1, TFG, BANF1, LY6D, IMPDH2, RAB10, CKM, PMEL, LAMTOR3, ACTN4, CRMP1, PRXL2A, ACP2, CAPZA2, DNAJA2, PEBP1, KPLCE, RPS3A, BKGD, UCK2, NPEPPS, RAB5A, FUBP1, ORM1, UBA52, CST1, GNPDA1, PPA1, BAIAP2, HEXB, MYH1, PSMB1, ABRAXAS2, APMAP, KRT27, PIP, AHNAK2, CAMK2G, FN1, DAD1, PLA2G4A, RPL22, ABHD14B, PSMC6, CRNN, RAB7A, RAN, GTF2IRD2, HSD17B12, NRDC, IARS1, NHLRC2, GGH, ERO1A, ELL, GOT2, RPN1, NANP, COL2A1, PURA, ACTB, H2AZ1, CHMP4B, PDIA6, LHPP, SVIL, NAPG, SNRPD1, VCL, HNRNPH3, ALDH3A2, RPS4X, MYH7, HDGF, IL1RN, ASPRV1, H2AC11, SEC61A1, DNPEP, CD47, H2BC5, CAPZB, SFN, SPR, LY6G6C, ILF2, RPEL1, ARHGEF10L, CBR3, TNPO2, CAPN1, MAT2B, MYH2, PLD3, PURB, ARSF, TAPBP, NUCKS1, TMSB4X, NAAA, PHGDH, CARD18, EPS8L2, PSMC2, NEDD4L, HMGB1, RPS23, BNIP2, CA2, SERPINF1, UPK3BL1, ISOC1, ZNF510, RPL28, ACTA2, FDPS, PRDX1, DYNLL1, VSIG10L, RPL12, RAB1B, A2ML1, CA6, RPL23, EIF4A2, UBL3, ATP6V0D1, GALNS, PPP1R13L, PLTP, LOC102723407, LYZ, SNX1, PGK1, TKT, RTN3, SORD, EIF3B, HRG, PSMB9, NIPSNAP1, ANP32E, RPS25, PRPSAP2, APOD, NPM1, SRSF3, AMBP, UBE2V1, RPL7A, G3BP1, STRAP, NOMO1, LSS, SIDT2, CCDC68, OPRPN, KRT32, ATP6AP1, SUMO2, ATP6V1G1, LSM7, RPS18, ARF6, GLUL, PRR27, TTN, GAPDH, PLCXD1, MLXIP, OLA1, PTMA, ALDH7A1, DES, SDCBP, RBM41, CSTB, DDX39A, TPM3, ACAA1, TNPO1, REXO2, VPS4B, FCHSD1, TMEM50A, CAPNS1, NUCB2, RPL18A, AKAP13, ZNF26, HSD17B10, PLCD1, CAMK1D, GAS6, SMPDL3A, UFD1, JUP, APCS, SERPINE2, MUC5B, S100A11, MSN, FBXO45, AGO1, PRKAR2A, NKPD1, COX5B, PSMB6, TUFM, CKMT1A, ECM1, TNRC6A, KLK5, TUBB4B, LMAN1, GBE1, ARPP21, NCALD, PEF1, SSR1, RCC2, CFH, HUWE1, MPST, FAM8A1, MYH4, PWWP2B, SACK1H, H1-4, HNRNPH2, SPINK5, COMMD4, KRT3, MYL12A, CTNNA1, CGN, RPE, B2M, RNF39, SERPINA1, GLUD1, MYO1B, NADSYN1, FARSB, IER3IP1, RTCA, HNRNPR, PEPD, GSTO1, CUTA, PCMT1, RAB6A, CDH1, DDX39B, ACTR1A, C4BPA, ENDOD1, RPL8, VWF, H2BC15, HTN3, PON1, STT3A, RAD23B, ATP6AP2, CORO1C, RAB11B, SERPIND1, DNASE1L2, SDR9C7, GC, PPP3R1, AHSG, LENG1, GUSB, EIF3CL, APOA1, PLD2, RUVBL2, CD44, NHERF1, RPS20, PAFAH1B1, NMNAT1, KLK7, CPPED1, SYNCRIP, PFDN2, EIF2S3, PRMT1, HSPD1, SBSN, RPL9, EIF3I, UQCRC2, SPTBN2, MDH2, TPRG1, SND1, SCGB1D2, GNAI3, ANKRD22, PGD, CALML5, SNRPN, CAT, PTBP1, CCT4, ZNF628, SERPINA4, PITPNA, SBDS, CARHSP1, SF3B1, NPC1, DTD2, CYB5R2, MGST2, FKBP4, VIM, HSPA5

Column: 41467_2026_78415_MOESM5_ESM.xlsx-Fig_5D-label
Genes (117): TNNC2, GRK2, RPL35A, FAM25G, TTN, LRRC59, ITIH4, ELAVL1, GTF2A1, MTHFD1, MRAP2, EIF2AK2, YWHAH, PDE6A, C9, ACTA1, BIN1, UCK2, DMBT1, DDX10, PSMD12, VWF, CENPI, DES, CROCC, FAM25C, RPL38, HMGCS1, CSE1L, RPS12, IER3IP1, APOB, SBDS, SUMO4, GAS6, CFL2, ILF3, RAB1B, EXOC1, MAB21L4, SRSF1, ATP1A3, SH3GL1, FCHSD1, LDHC, DYNC1H1, SERBP1, MAPRE1, LSM8, PSMC4, FABP7, IAH1, FAM25A, MYH11, ITPA, WDR45B, KNL1, TNRC6A, RPS8, DNAI4, WDR91, PHB2, MYH8, ZNF454, ADGRG6, LSM4, C3, PSD2, MYH2, PACSIN2, AHNAK2, ALS2, PYGL, NRDC, PON1, APC2, PDE4DIP, MMP9, CYFIP1, ATP2A2, AKAP13, RBM41, PCMTD1, PODNL1, SUMO2, PDHA2, VSIG8, RPL10A, ATP2A1, SRSF6, C4B, SVIL, MUC2, DIP2A, SUMO3, CYB5R3, MAP4, ACTN2, ANXA8, WDR88, TPM2, TPM1, CAPRIN1, EIF4A2, CCDC68, CTNNB1, TMSB4X, RPL28, FAT1, DIP2B, PSME4, KRT18, RPL17, BRCC3, BPIFA2, COL2A1, ARPP21

Column: 41467_2026_78415_MOESM5_ESM.xlsx-Fig_5G-Unnamed_0
Genes (976): GLUL, AGO2, PRRC1, SFN, AMY1C, PDCD6, PNP, RPS18, SNX1, H2BC17, RNF39, H2BC5, RNASE7, TXN, RPTN, S100A7A, RPLP0, NEU2, PSMA1, PSMA2, RPL13A, S100A6, EIF4A1, EEF1G, SPRR3, ERAP1, TUBA1A, RAB6A, DUSP14, LNPEP, RARS1, VTN, PSMA3, SERPINB7, CYCS, DMBT1, DSC2, RCC2, RPS14, SERPINB2, DERA, CDH1, CYC1, KLHL18, CYSRT1, CNDP2, PLD3, DYNC1H1, EEF1A1, CREG1, MAL2, KLK11, USP15, ATP6V0A1, PEBP1, S100A14, RPL7A, CSTB, FAM25C, ACADVL, ALDH3A2, SCPEP1, HNRNPA2B1, CBR1, DDAH1, A2ML1, SEPHS1, ARPC3, CA2, RAB10, SERPINB4, SSR4, FSCN1, HNRNPM, SERPINB6, HSD17B4, PSMB4, LGALS7B, PEF1, FBP1, ENO1, DDB1, SLC25A3, PPP2CA, NIT2, BKGD, USP5, MPO, AHSG, HSPB1, SCGB2A2, ACP7, CAMP, RPLP2, A2M, CAPN2, P4HB, MYH1, MYG1, SRI, COL1A2, CAMK2G, RPS4X, NUDT16, PCMT1, CST3, RPL17, UGGT1, SERPINB8, DSC1, TMED7, GNS, SLURP2, SNRPF, STS, SNRPN, ALDOC, YWHAB, HMOX1, IMPA2, IST1, ITIH4, MYO1C, DSC3, RPS20, RO60, GOLM1, TMED9, SBSN, PSMA4, ALDOA, RNASET2, HSP90B1, ORM1, PRXL2A, RPL14, KNG1, ANXA1, TATDN1, RACK1, VCL, EEF1B2, FABP3, LAMP2, LPO, ANXA11, MT-CO2, NPM1, CYB5R3, H2BC13, CPE, KRT1, PAICS, XRCC6, FN1, S100A12, PDIA3, CAPNS2, JMJD7, NADSYN1, XDH, ACTN1, TECR, HSPD1, NAXD, USP7, GSDMA, TMED3, LUM, H3C13, GOT1, GNPNAT1, LAP3, PGLS, PRSS2, CAPZA2, LHPP, RPS23, PRDX2, TRIM29, RPL12, RAB14, UTRN, SMR3B, ASS1, PURB, DNM2, APOD, CKM, FLNA, SERPINA1, QPCT, DLD, H1-3, SOD2, CAPZB, MIF, EIF3D, SNRPD2, HRG, SCGB1D1, STOM, DARS1, ATP6V1B2, GPNMB, SEPTIN8, SDCBP2, MUCL1, SH3BGRL3, LSM8, TGM3, CRNN, ERLIN1, PAXX, BLMH, MYL1, ALDH1A1, BPIFA1, EMC7, LCN2, HBD, HNRNPA3, GGCT, SRSF7, KPNB1, MDH2, CCT4, SNRPB, MUC7, CHI3L1, SOD1, H2AC19, KLK10, LYPLA1, TALDO1, IMPDH2, THBS1, ANXA8L1, IGLL5, S100A2, PSMB6, HMGA1, CORO1C, GLA, SNRPE, CA6, SIAE, EHD3, COMT, NPC1, MYCBP2, PABPC1, RTN4, GART, UBE2N, EPS8L2, PKP1, KRT9, HBA2, BTF3, PSMA7, H6PD, HSPA9, RPS8, C4A, SERPINB13, PRCP, BPIFA2, NDRG2, LGALS3BP, ARPC4, PRR27, DECR1, ANXA5, HMGB1, H3-3B, HEXB, GPT, TM9SF3, NUCKS1, HNRNPC, RPL13, CRIP1, LTA4H, CAPNS1, GSTO1, FABP5, VDAC3, EIF4H, GNB2, LRRC15, GNPDA2, H3C12, KRT79, GLRX, ARHGDIB, TMEM109, RPS2, S100A9, PRR4, TKT, IL36G, PM20D1, MSN, CNP, C1QBP, TF, NUCB1, NUDC, TUFT1, AK1, TPM1, CEACAM5, ACTR3, PA2G4, PGAM1, PRDX4, NME2, MGST2, S100A7, H2BC18, DSG1, PCYOX1, PDIA6, ARG1, GM2A, KPLCE, ALDH7A1, EIF2AK2, SLC25A6, EHD1, COL1A1, NHERF1, EBP, SDR16C5, GDA, LTF, RPL8, RAB11A, CTTN, KRT27, CCT3, ANXA9, NSF, CFB, MDH1, UFD1, ERLIN2, HBB, CAPZA1, WDR1, H1-5, JCHAIN, HSPA2, TAGLN2, HTN3, CST6, ARF1, TMED2, CYB5R2, GAN, SEC61A1, NT5C3A, HEPHL1, TRIM25, ALDH2, GNPDA1, YWHAG, PPIA, PRSS3, RPL3, EEF2, REXO2, AGO1, MYL12A, ANKRD22, HNRNPH2, PTGES, SCGB1D2, ARPC2, H2BC15, CFL1, PODXL, GTF2A2, MTAP, MAT2A, NAMPT, CTSG, UGDH, DNPEP, DPYSL2, PGD, PSMB8, HSPA5, FAH, KRT18, DHX9, SCARB2, APCS, ERMP1, ANXA7, H2BC12L, ELANE, SFPQ, BLVRB, NDUFB10, SRSF3, ACP3, CAST, RPS7, TPM2, CORO1A, MEMO1, DDAH2, RPSA, S100A8, QDPR, CST4, DCD, CKMT1B, COPB2, HSPA1B, ZG16B, TMED4, PFN1, KRT13, HNRNPD, CALML3, EIF6, RPL15, CHP1, ALOX15B, KRT78, NCSTN, IL1RN, NONO, SERPINA12, CHI3L2, ITIH1, ACTA2, PYGB, S100A10, APMAP, GANAB, HARS1, NAGA, JUP, TUBA1B, PIGR, H2BC3, IL37, ARSA, ACOX1, EEF1D, ARHGDIA, NIBAN2, FUCA1, VPS35, HSPE1, S100A11, APOA4, ABHD14B, SERPINB12, SULT2B1, ACP1, PSMB5, CTSA, TPM3, PPP2R1A, LCN15, WDR91, PPP2R2A, SOD3, NME1, LRG1, SND1, RPS16, ACTB, LCE6A, ESYT1, CD36, CLIC3, ATP5F1B, SMPD1, MYDGF, PREP, GGH, PRDX1, RPL18, CUTA, CPNE1, MAN2B2, STRAP, FGG, APOA2, ABRAXAS2, PRDX3, ANXA4, CCT5, SGSH, ARF6, SNRPD1, SLCO1B3, RPN2, UBE2D3, COL6A1, UBA52, TPT1, TPI1, TYMP, VPS18, ARSF, KRT3, ARHGAP29, MMP7, ANXA2, DHRS11, NAPRT, LY6G6C, CKB, DTD2, SPRR4, PRDX6, KLK7, AGL, UROD, CKAP4, C3, RPL23, AP2M1, PTMA, GALNS, IDH1, GAPDH, PHB2, LACRT, CTSH, TCN1, IFI30, GAA, KLK5, NAGK, ALDH3A1, RPS3, BPIFB2, CDSN, KPRP, FGA, PPP2CB, IDS, DBI, PGM2, H4C16, CASP14, EVPL, RALA, RAB2A, TUBB2A, NAGLU, LGALS3, GPX3, GLO1, TMEM205, NPC2, CPVL, DYNLL1, RPS15A, DDX5, EPPK1, TSN, DDOST, ACTN2, PLBD1, IMPA1, VDAC1, GNAI2, TPM4, ASPRV1, GAPDHS, PRB3, LMNA, CALM3, ATP6V1G1, PLP2, AKR1C1, ANXA3, BANF1, EMD, EMC1, ADH7, RPL11, TRA2A, GRHPR, WBP2, FGB, TMSB4X, IQGAP1, UCHL3, CEACAM6, ESD, HP, ASAH1, ALOXE3, SSR1, KLK9, PPL, SLCO1B1, ORM2, DSG3, PSAPL1, YWHAE, HPRT1, EPRS1, ALAD, HNRNPK, CS, RNH1, MELTF, ARF3, ESYT3, AMY1A, SELENBP1, PADI1, H2BC12, UBB, SERPINB5, BTN1A1, SERPINA3, PCBD1, BCAP31, CALM2, PDIA4, H2BC9, GSN, H1-0, LMAN2, UBL3, SYNGR2, FCGBP, RPIA, ERH, MYH9, HNRNPA1, HNRNPU, DLST, FDPS, RPL31, GDI2, HSP90AB1, CRABP2, LYZ, CAMK2D, TPP1, NUDT5, NLRP10, CPA4, RPL27A, COL6A3, AZU1, EZR, PLA2G4D, PKP3, PLBD2, NIT1, H2BC11, TREX2, AZGP1, G6PD, GPHN, ECM1, CDC42, PSMB9, RAB5A, LMNB2, GC, CLU, PSME1, CANX, NAXE, CSTA, ACAT2, MAN2B1, IL18, TCP1, PHGDH, PRSS8, PPT1, AHNAK2, PHB1, S100A16, TGM5, CTSB, CHMP4B, RPS26, TUBA4A, CPQ, TTR, LDHB, PTGS1, LCP1, CAPN1, GPI, LAMP1, RPS10, ALOX12B, YWHAZ, PRMT5, DTD1, ATP1B1, AMY1B, H2BC10, PEPD, RAB7A, CCT7, PSPH, OPRPN, ACOT7, PITHD1, TMEM43, HNRNPH1, LXN, UBC, PTBP1, PARK7, RPL37A, PI4K2A, RAB1A, CAPG, VSIG10L, CTSV, TUBB6, CST1, EIF2S1, SCGB1A1, NPEPPS, MUC5B, SERPING1, ENDOU, CDC5L, AP2A1, KRT6B, SCEL, GLB1, AGA, ALDH16A1, RPS25, ALDH3B1, GLTP, PLA2G4A, HPX, BAIAP2, TPD52L2, ENDOD1, VCAN, QSOX1, SERPINC1, CLTC, FKBP1A, MLF2, CCT8, GLOD4, HM13, CAT, RPL6, AGT, SDR9C7, LOC102723407, APOH, PRTN3, PSMB3, WDR77, APEH, FAM25A, CAP1, CPNE3, PSMA6, TMEM40, ACTN4, LSM3, ARF5, CTSC, ME1, RPS11, SPTAN1, APOB, GBA1, PSAP, LSM6, APOC3, COX7A2, PLSCR3, SUB1, CALR, SUMO2, SERPINB3, RPL26L1, RPS21, RPL4, KLK14, KRT19, CFH, VWA5A, ALDH9A1, ARPC5, PIP, NIF3L1, YWHAQ, HEXA, HPSE, IDE, PLS3, PAFAH1B1, CTSD, RASAL1, DDX6, FGFBP2, PRH2, BPIFB1, FAM25G, PKM, LANCL1, GDPD3, GMPR2, CTBS, APOA1, EPS8L1, AKR1B10, PSMB2, EIF5A, EML2, NCCRP1, PDCD6IP, SPTBN2, RPN1, HSP90AA1, SLC25A5, ZNF185, A1BG, FAHD1, ATP6V1A, GUSB, CP, PPP1CB, GSR, TGM1, MYO18A, S100P, YBX3, GPLD1, RALB, DNASE1L2, DNPH1, LY6D, HSPA1A, MYL12B, IVL, SEMG1, SET, S100A4, MSLN, TM9SF4, PSMB1, PGK1, PURA, RPS27A, SCGB2A1, CYB5A, CLIC1, CRYAB, VIM, TXNDC17, B4GALT1, ARF4, DDX39B, DPP4, DDX3X, GFUS, SORD, NQO2, TTLL12, H2BC14, TUBB, GDI1, VDAC2, SERPINF1, VAT1, SPCS3, NACA, RPL26, NOTCH3, HEBP2, RPL22, RAB11B, TIMP2, NUCLEOLIN, DPP3, FASN, H2AC20, KRT32, CRYBG1, RPL29, PSMD14, OTUB1, UBA1, CALML5, IDH2, CPM, ITIH2, VCP, DPP7, LDHA, PLA2G4B, TUBB4B, VTA1, EHD4, PCBP2, PPIB, TOLLIP, TMED10, DNASE2, METAP2, EEA1, CD109, SNRPG, PLEC, HAL, TLN1, FRRS1, GSS, PPA1, LGALSL, GSTP1, LMNB1, B2M, MYH14, HSPA8, H2BC21, CRYZ, RPS9, PCBP1, WDR45B, DSTN, NUCB2, PSMB7, ARPC1A, DAD1, SYPL1, DAG1, VPS26A, PLA2G4E, SNRPD3, APOE, ATP5F1A, AHNAK, COL6A2, MYL6, PSMA5, GOT2, YOD1, SERPINB1, KRT77, RPL7, CMPK1, DSP, NUTF2, LRRC59, HIP1R, LCN1, LORICRIN, AHCY, RTN3, FLNB, DCXR, RAN, CALM1, POF1B

Column: 41467_2026_78415_MOESM5_ESM.xlsx-Fig_5H-Unnamed_0
Genes (12): H2AZ1, H2BC11, H1-10, H4C9, H2AC21, H1-3, H1-0, H2AC20, H1-5, H1-4, H1-2, H3C1
